Gene lists read by software from the paper's tables and supplementary files (Rummagene). Names were converted to human gene symbols, whatever the organism studied; row order is not kept.

Genes (12): ACE, ALB, APP, CASP3, ERBB2, HRAS, IL2, ITGB1, MAPK14, MMP9, PTPRC, TNF
Column: v1.xml-Table_1-Target_gene

Paper: PMC13553418
